Gene lists read by software from the paper's tables and supplementary files (Rummagene). Names were converted to human gene symbols, whatever the organism studied; row order is not kept.

Genes (684): AAMDC ABHD12 ABHD6 ABHD8 ACOT7 ACP1 ACTR1B ADAM15 ADCK2 ADISSP AGBL5 AGPAT1 AGPAT2 AHCY AKT1 ALDOA ALKBH7 AMZ2 ANAPC11 ANKRD39 ANKRD9 ANTKMT AP1S1 AP2M1 AP2S1 APRT ARF5 ARHGEF19 ARL6IP4 ARMC10 ARPC1A ARPC1B ARPC4 ARPC5L ASB13 ATF4 ATOH8 ATOX1 ATP1A1 ATP5MC2 ATP5ME ATP5MJ ATP5PF ATP6V0C ATP6V1E2 B3GAT3 B4GALNT4 B4GALT7 BABAM1 BACC1 BAD BAIAP2 BARX1 BCAT2 BCL7B BCL7C BEX3 BIN1 BLOC1S1 BOLA2 BPHL BRI3 BRI3BP BTBD6 C12orf57 C14orf93 C19orf12 C1orf122 C1orf50 C1orf53 C4BPB CA11 CABLES1 CACNB3 CACYBP CAMK2N2 CASC3 CBR3 CBY1 CCDC167 CCDC92 CCL5 CCNI CCNQ CCNY CD276 CD99 CDC34 CDCA5 CDK18 CDK5 CDKN2A CDKN3 CENPA CENPN CENPV CERK CFAP410 CHCHD1 CHCHD5 CHCHD6 CKAP4 CKLF CLN3 CLPP CLPTM1L CLTA CLTB CNPY2 COMMD6 COMMD7 COPE COPRS CORO2A COX14 COX16 COX17 COX6B1 COX8A CRIP2 CRK CRLS1 CRYBB2 CSAG2 CSK CSNK2A2 CSTB CTAG2 CTBP1 CTDNEP1 CTDSPL CUEDC2 CUTA CXXC5 CYB561 CYB561A3 CYBC1 CYP11A1 DAP DAXX DBI DBNDD1 DCTD DDX41 DEDD DEF8 DESI1 DEXI DGCR6 DGUOK DHRS4 DIABLO DIP2A DMAC2 DNASE1L1 DNLZ DNMT3L DPH5 DPM3 DPP7 DTD1 DUS1L DUSP22 DUSP23 DYNC2I2 DYNLL2 DYNLRB1 ECE2 ECEL1 ECI1 ECI2 EEF1B2 EEF1G EGFLAM EIF3F EIF3L EIF4E2 EIPR1 ELOF1 ELP5 EMC6 ENKD1 ENTPD6 ENTR1 EOLA1 EPHB4 ERGIC3 ESRRA ETFB EVA1C EXOSC4 EXOSC5 F12 FAAP100 FAAP20 FAM120AOS FAM174C FAM89B FBXL16 FBXO7 FBXW5 FDX2 FHL2 FHL3 FIBP FIS1 FLOT1 FOXM1 FTL GAL GAS2L1 GATD3 GCAT GCHFR GCSH GET4 GIT1 GLTP GNG11 GNG5 GNPAT GOSR2 GPAA1 GPR108 GPR137 GPX1 GPX4 GRAMD1A GRN GSTT1 GTF2H5 GTPBP6 GUK1 H2BC11 HAGH HAUS4 HDAC3 HEBP2 HES6 HIGD2A HMBS HMGA1 HOMER3 HOXD11 HPCAL1 HPD HRAS HRK HS1BP3 HSD17B8 HTRA2 HYAL3 IAH1 ICAM3 ICAM4 ICMT IDH2 IFI35 IFNAR2 IFRD2 IFT25 IGFLR1 IL17RC ILF3 IMPA2 IMPDH1 INPP1 INPP5A ISCU ITGB1BP1 ITPA ITPK1 ITPKA JTB KAZALD1 KCNIP3 KCTD2 KEAP1 KIF1C KLHL36 KLHL5 KMT5A KRT10 KTI12 L3HYPDH LAGE3 LAMTOR1 LAMTOR2 LCMT1 LONRF3 LRP3 LSM10 LSM4 LSM7 LY6E LYRM4 MACROD1 MAD2L2 MAF1 MAG MAN2B1 MANBAL MAPK4 MAPKAP1 MAPKAPK3 MATK MB MCAT MCRIP2 MCUB MEA1 MED24 MESP1 METRN METTL5 MFHAS1 MFSD12 MGAT1 MGAT4B MGLL MICALL1 MICOS13 MKNK2 MLF2 MLST8 MPRIP MPST MRPL11 MRPL12 MRPL21 MRPL23 MRPL33 MRPL34 MRPL4 MRPL41 MRPL43 MRPL53 MRPL54 MRPL55 MRPS24 MRPS34 MSRB1 MSRB2 MT1X MTFP1 MXRA7 MYDGF MYG1 MYL6B MYO19 NAA38 NABP2 NARF NAT9 NAXE NBL1 NCAPH2 NDUFA11 NDUFA3 NDUFAF6 NDUFB2 NDUFB7 NECAB3 NELFB NENF NEU1 NGRN NHP2 NINJ1 NINJ2 NME3 NME4 NNMT NOA1 NOB1 NPM3 NQO2 NRG4 NSMF NT5C3B NT5DC2 NUBP2 NUDT14 NUDT18 NUDT2 NUDT22 NUDT3 NXN OASL ODC1 OXA1L PAFAH1B3 PAGR1 PALM PANX2 PARL PARP3 PARP8 PARVB PCBD1 PCBP4 PDCD2 PDCD2L PDE2A PDE9A PDLIM1 PDXP PEDS1 PEX16 PFDN1 PGAM1 PGD PGLS PHF19 PHLDA2 PHLDA3 PHPT1 PIGS PIGY PIM3 PITHD1 PITPNC1 PITPNM1 PKN1 PLCD3 PLEKHJ1 PLPP2 PLPPR2 PMVK PODXL2 POLE4 POLR1H POLR2C POLR2D POLR2I POMGNT2 PPIE PPM1M PPP1CA PPP1R14B PPP2R2D PQBP1 PRADC1 PRDX3 PRELID1 PRICKLE4 PRKAG1 PRMT2 PROCR PRR5 PRR7 PRRX2 PSEN2 PSMB5 PSMD4 PSMG3 PTGES PTGES2 PUSL1 PWWP2B PXMP2 QDPR RAB24 RAB34 RAB5IF RABEPK RALY RASIP1 RBFA RBM38 REPS2 RETSAT RGS19 RHOD RHOF RHOG RIC8A RITA1 RMND5B RNF126 RNF135 RNF167 RNF26 RNPS1 RPAIN RPL13 RPL13A RPL17 RPL23A RPL28 RPL29 RPL30 RPL34 RPL36 RPL36A RPL39L RPL6 RPL7A RPL8 RPL9 RPLP0 RPP25 RPS19BP1 RPS2 RPS21 RPS24 RPS26 RPS29 RPS4X RPS6KA4 RPS6KB2 RPS7 RPS9 RPUSD1 RRAS RUVBL1 RUVBL2 S100A16 SAP30L SCAND1 SCMH1 SDF4 SEC14L1 SEC22C SEC61G SELENOM SERF2 SERGEF SF3B5 SFXN4 SGTA SH3BGRL3 SIGMAR1 SIVA1 SKP2 SLC25A1 SLC25A10 SLC25A19 SLC25A43 SLC27A5 SLC2A4RG SLC35A4 SLC35B1 SLC35B2 SLC35D2 SLC39A3 SLC41A3 SLC4A2 SLC9D1 SMCO4 SMIM11 SMUG1 SMYD2 SNCG SNRNP25 SNRNP35 SNTA1 SNU13 SNX8 SPACA9 SPATA20 SPHK1 SPIRE2 SRM SRRD SRSF8 SRXN1 SSBP4 SSNA1 SSR2 SSU72 ST3GAL3 ST3GAL4 ST6GALNAC4 ST6GALNAC6 ST7 STARD10 STK25 STN1 STUB1 STX10 SUMO2 SURF1 SURF4 SVBP SYS1 SZRD1 TADA3 TAF10 TARBP2 TATDN2 TAX1BP3 TBC1D16 TCEA2 TCFL5 TEAD4 TESK1 THAP7 THOC3 TIMM10 TIMM44 TINF2 TLCD3A TLE2 TLE5 TMEM101 TMEM134 TMEM141 TMEM147 TMEM14A TMEM160 TMEM184B TMEM203 TMEM39B TMEM42 TMEM9 TNIP1 TNNT1 TOP1MT TPD52L1 TPST2 TRAF7 TRAPPC1 TRAPPC5 TRIB3 TRIM47 TRIM7 TRIOBP TRIR TRMT112 TSC22D3 TSEN54 TSPAN4 TSPO TSR3 TUBA1C TUBB3 TUSC2 TYRO3 UBAC1 UBALD1 UBE2D4 UBE2F UBL4A UBTD1 UBXN6 UCK2 UCP2 UPP1 UQCC2 UQCR10 UQCR11 UQCRH URI1 UROS USF2 USP21 UXT VEGFB VKORC1 VPS26B VPS28 VPS4A WDR13 WDR4 WDR45 WDR45B WNT7B YDJC ZCCHC17 ZDHHC12 ZDHHC16 ZDHHC3 ZFAND2A ZMYND19 ZNF219 ZNF358 ZNF511 ZNF581 ZNF593 ZNF74 ZNF76 ZNF821 ZNHIT2
Column: supp_gkr488_Table_S1_List_of_Nucleolin_target_mRNAs_by_microarray_analysis.xls-Sheet1-Unnamed_1
Caption: Supplementary Data

Paper: PMC3201861
